Source: Rummagene, which extracts columns of genes from supplementary tables. Genes are given as human symbols even where the study used another organism, and not in the table's order.

Genes (760): HLA-DRB1, EGFR, CASP3, BRIP1, CSF1R, SIGLEC1, CCL13, HLA-DRB5, MAP3K12, NKG7, C1QB, FAS, CDH2, NGFR, PARP9, RELA, ELOB, CCND3, DUSP5, PCK2, ESR1, TLR3, HERC6, PTEN, EPM2AIP1, TWF1, IL2RG, HRAS, MAPK10, CD27, IRF7, APLNR, FLT1, HK1, GIMAP6, MAGEC1, CD19, MLH1, ARG1, CD69, IL2, SHC2, RICTOR, TLR5, REN, CMKLR1, RNLS, MELK, PIK3CA, SLC1A5, MRPL19, BCAT1, BBS1, CEACAM3, CD79A, BTLA, IL17A, CD1C, SPRY4, PKM, CPA3, TNFRSF8, KDR, MYCT1, PRR5, TAP1, GZMM, SIGLEC8, CDK6, CTLA4, TGFB3, COL11A2, UBB, ATF3, FPR1, LILRB2, ANLN, FUT4, CGAS, RASAL1, CD36, BATF3, PUM1, RRM2, IRF1, IHH, EGF, VTCN1, BCL2L1, PTPRC, LRRC32, CASP8, HDAC11, AQP9, CD48, HLA-DRA, A2M, TFRC, WNT7B, HEY1, BBC3, RPTOR, IKBKG, GOT2, CCND1, IFI35, ID4, TPM1, PDGFB, HLA-DQA1, FAM124B, IL7R, CCL2, CCL7, ROBO4, BRD3, TNFSF13B, SNAI1, CD58, LILRA1, HDAC3, GLUD1, ITGB2, CD70, PRLR, CLEC5A, CXCR2, CXCL5, TAF3, WDR76, CD247, TPI1, BCL6B, TNFRSF14, FCN1, SRP54, JAG1, THY1, ITPK1, IKBKB, CDC25C, MARCO, MX1, RIPK3, FLNB, LTBP1, C2, CDK2, FAP, PLA1A, TNFSF18, CCL22, WNT5A, CD28, TYMS, NFKB1, CD5, THBD, SPIB, FCAR, PPARGC1B, LOXL2, DNMT1, CXCR3, ITGA6, LILRB4, PARP12, NOTCH2, F2RL1, TAPBP, TNFRSF11A, SBNO2, CTAG1B, CD3E, CDKN2A, IER3, RBL2, WNT2B, ICOSLG, MS4A1, CXCL2, PSMB10, THBS1, CDH1, FASLG, DTX3L, IRF9, GZMH, GIMAP4, TNFRSF18, TNFRSF4, MS4A2, HLA-B, HIF1A, HLA-DOB, CCNA1, GHR, EXO1, HELLS, GLI1, CD7, S100A8, COL11A1, COMP, FZD9, CBLC, ARG2, ULBP2, KIT, CEP55, C5, WNT10A, CD80, ACVR1C, MLANA, CASP1, IL10RA, DNAJC14, HNF1A, UBE2T, IL32, SAMD9, C5AR1, IL1A, CD74, TBXAS1, TLR1, TIGIT, APC, GZMA, ERO1A, KIR3DL1, P4HA1, GZMK, DPP4, SMAP1, NCR1, STAT2, TNFAIP3, PRF1, ICAM1, VEGFA, CES3, PRKACB, CLEC4E, TMUB2, SLC2A1, NFKB2, PTCD2, TNFSF13, DEFB134, SELL, BLM, HDC, IL24, MAGEC2, GLUL, FPR3, OASL, JAK1, P4HA2, CDKN1C, NOD2, PDGFRB, COL6A3, NEIL1, SELP, RB1, ITGA4, TNFSF9, CXCL10, CXCL6, LAIR1, CXCL12, EIF4EBP1, CXCL16, CXCR4, CDKN2B, EOMES, PDCD1LG2, KLRD1, ZC3H12A, NID2, ITGAV, IL34, OLFML2B, WNT5B, TP53, CSF3R, TNFRSF25, NECTIN1, ITGA2, CD79B, IL33, TNFSF8, BID, RPL7A, MMP9, TREM2, SERPINA1, ITGAX, NF1, STAT1, ENTPD1, GPR160, EGR1, GBP4, IFIH1, RELN, WNT2, NFKBIA, MMP7, NBN, CXCR6, COL17A1, LTB, DUSP2, EIF5AL1, ITGAL, MAML2, FBP1, FGF13, HLA-DOA, LDHB, LCK, TLR4, RPS6KB1, HLA-DQA2, FCGR1A, OAZ1, PARP4, TCF3, NLRP3, MAGEA1, IL11RA, IL2RB, SDHA, MFGE8, UBA7, CD8A, PDCD1, SLC16A1, CXCL11, SOX2, CD44, PIK3R1, SIRPB2, MAP3K7, SIRPA, NFIL3, NRAS, ICAM3, IFNA1, BRCA2, CD274, TYMP, PF4, PDK1, KLRK1, CD96, NECTIN2, MFNG, PIK3CG, ADORA2A, PIK3R5, SPP1, BAMBI, TWIST1, CENPF, TLR7, MYD88, IL12RB2, PMS2, EDN1, FGF18, HCK, MSH6, MAP3K8, LDHA, SF3A1, TBX21, RIPK2, TRIM21, GPSM3, CD47, G6PD, CSF1, TREM1, LY96, PTGS2, STC1, BMP2, COL5A1, POLD1, RASGRF1, JAG2, VHL, OAS3, UBE2C, MGMT, CCND2, TLR9, PTPN11, SAMSN1, APH1B, EPCAM, SNCA, C1QA, LAMB3, WNT4, COL4A5, S100A12, OLR1, DAB2, GNLY, HLA-F, PRKCA, SFRP1, ALDOC, IL6R, CCR2, LGALS9, PIAS4, IRF8, CD6, B2M, HLA-A, TGFB1, IFIT3, CD8B, CX3CR1, IL18R1, CLEC7A, PIK3R2, TNFSF10, TNF, CST2, LILRA3, RORC, PROM1, NOTCH1, PNOC, CD86, CD14, IFI27, CCL19, TGFBR1, HDAC5, CCNO, EIF2AK2, CD244, ANGPT2, HLA-DMB, ALDOA, CD3D, LYZ, ANGPT1, CCL8, CCNB1, KLRB1, FSTL3, ZEB1, PRKX, MAGEA12, MKI67, IFNG, ADAM12, LAMC2, CD38, TNFRSF17, CD40, CCL14, TNFRSF10B, CCL20, IL2RA, CSF2RB, ITGA1, IFNGR1, PSMC4, CD84, GNG4, RSAD2, SFRP4, CDKN1A, CTSW, GBP2, IFIT2, HDAC4, AXIN1, FZD8, CXCL9, RAD50, MICB, IL1RN, CD2, GZMB, CXCL3, CDH11, SERPINB5, HLA-C, GPC4, CCL5, GLS, OAS1, ITGB8, IL11, SIGLEC5, LAG3, IL22RA1, TWIST2, MS4A4A, IFT70A, TBP, MAGEB2, SLAMF7, BIRC5, ICAM2, ZAP70, TLR8, FCGR2B, DEPTOR, MMP1, HLA-DPB1, EZH2, IRF2, INHBA, PLOD2, PSMB5, TCL1A, GAS1, MRC1, CYBB, TNKS, SOX10, KAT2B, PFKFB3, NOS2, IL16, BNIP3, TSLP, MTOR, CASP9, NFKBIE, TNFRSF9, SELE, P2RY13, TNFSF12, CEBPB, COXFA4L2, BAX, IGF2R, PLA2G2A, MMRN2, EIF2B4, HAVCR2, HLA-DMA, CD68, AKT1, FCRL2, ANGPTL4, CD276, DKK1, CCL18, MET, TNFRSF10D, SMAD5, STK11IP, RIPK1, DLL1, RPL23, DDB2, STING1, TICAM1, PDZK1IP1, CD3G, ENO1, LILRA5, PTGER4, WNT3A, ADM, JAK3, DIPK2B, PGPEP1, SGK1, VCAN, RAD51C, PVR, KIR3DL2, AXL, BCL2, ERBB2, PVRIG, HMGA1, CCR5, POLR2A, CD163, VCAM1, FCGR2A, TNFRSF10C, OAS2, STAT3, BIRC3, IL10, C7, IFI16, TNFRSF1A, IL21R, TLK2, SYK, CXCL13, TIE1, OTOA, GOT1, CD40LG, FANCA, GUSB, HLA-DPA1, CSF3, JAK2, WNT11, SREBF1, CXCL14, MS4A6A, RAD51, PC, FYN, BRCA1, KIF2C, E2F3, HK2, MYC, BNIP3L, IFITM1, KIR2DL3, CSF2, SERPINH1, IL1R2, NFAM1, CTSS, IL18, SLC11A1, BRD4, GBP1, TNFRSF1B, S100A9, NRDE2, API5, CD4, IDO1, PRKAA2, CDC20, IFITM2, TAPBPL, DTX4, FADD, CRABP2, HSD11B1, BAD, NCAM1, MRE11, HMGB1, ISG15, MAP3K5, PSMB9, CCL4, ATM, NLRC5, APOE, FGFR1, IL4, PIK3CD, ROR2, ARID1A, TRAT1, DUSP1, CCR4, ICAM5, TNFAIP6, SOX11, MXI1, IFIT1, IFNAR1, HLA-DQB1, IL15, PFKM, IRF4, PECAM1, ITGAM, RELB, SOCS1, SH2D1A, LAMA1, ARNT2, VEGFC, ITGB3, NT5E, HES1, MSH2, CCNE1, TGFBR2, TGFB2, AREG, APOL6, ZEB2, SLC7A5, TBC1D10B, FOXP3, LY9, ROCK1, TNFRSF11B, TMEM140, CD209, CCL21, KRAS, PDGFA, CXCL8, CX3CL1, ABCF1, PPARG, ICOS, PALMD, RUNX3, MAGEA4, CDH5, SFXN1, VSIR, IFNGR2, NFATC2, TAP2, IFI6, FCGRT, LIF, TLR2, CTNNB1, CD300A, PSMB8, H2AX, ITGAE, TNFSF4, GMIP, ADGRE1, IRF5, CHUK, FGF9, TDO2, MICA, DLL4, CLEC14A, IL6, IRF3, TRAF1, BLK, STAT4, HLA-E, VEGFB, FOSL1, ERCC3, CXCL1, CNTFR, IL1B
Column: 41467_2024_45974_MOESM4_ESM.xlsx-Raw_complet-Probe_Name

Paper: PMC10914754
